Paper: PMC9500319
Source: Rummagene, which extracts columns of genes from supplementary tables. Genes are given as human symbols even where the study used another organism, and not in the table's order.

Column: fimmu-13-1001381.nxml--ID
Caption: 72 candidate hub genes, 29 genes were linked to survival in IDH1mt-glioma patients ( **Table 1**)  The hazard rate of genes for glioma patients with IDH1mtBATFBCL2A1CCL7CCL8CCR2CCR5CD163CIITACLEC12ACLEC5ACPCXCL10CXCL8CXCL9DKK1DNAH8F13A1FCGBPFCGR2AFCGR3AFGF3FPR1FPR2GBP2GBP5GZMKHAMPHLA.DOAHLA.DPA1HLA.DPB1HLA.DQA1HLA.DQA2HLA.DQB1HLA.DQB2HLA.DRAHLA.DRB1HLA.DRB5HOXA2HOXA3HOXA4IBSPIDO1IGHV3.11IGHV3.15IGLL5IL36BIL6INMTITKKIR2DL4LTFMMP19MMP7MS4A18MS4A6ANPSPI3PLA2G2ARNASE2RNASE3SAA1SAA2SAA2.SAA4SEMG1SEMG2SERPINA1SERPINB2SERPINB4SLC17A8SLC18A3TREM1TYMP
Genes (59): BATF BCL2A1 CCL7 CCL8 CCR2 CCR5 CD163 CIITA CLEC12A CLEC5A CP CXCL10 CXCL8 CXCL9 DKK1 DNAH8 F13A1 FCGBP FCGR2A FCGR3A FGF3 FPR1 FPR2 GBP2 GBP5 GZMK HAMP HOXA2 HOXA3 HOXA4 IBSP IDO1 IGLL5 IL36B IL6 INMT ITK KIR2DL4 LTF MMP19 MMP7 MS4A18 MS4A6A NPS PI3 PLA2G2A RNASE2 RNASE3 SAA1 SAA2 SEMG1 SEMG2 SERPINA1 SERPINB2 SERPINB4 SLC17A8 SLC18A3 TREM1 TYMP
